Paper: PMC7973737
Gene lists read by software from the paper's tables and supplementary files (Rummagene). Names were converted to human gene symbols, whatever the organism studied; row order is not kept.

Column: 41598_2021_85777_MOESM1_ESM.docx-0-a_HDL
Caption: investigate the differentially expressed mRNAs from the RNAseq of 28 placenta biopsies (Table 1, **Supplementary File**)  Supplementary Information
Genes (90): ACKR1, ACP3, ADAMTSL1, ADGRG2, ADGRL3, AGPAT2, ANK2, APOL4, AQP11, AREG, ART4, ATP8A1, BATF3, CADM3, CAMK4, CCL3L3, CD83, CD8A, CETP, CHRM3, CLDN16, CLEC14A, CNN1, COMP, CRABP1, CTSF, CYP4B1, DES, DNAH8, DNASE1L3, EBF2, ELOVL7, EPOP, EPYC, FAM167B, FCGBP, FGA, FRZB, GATD3, GBP5, GDF6, GEM, GJA3, GPNMB, IGSF10, IL22RA2, INMT, ITGA10, ITGAD, KIF6, LDB3, LEFTY2, METTL27, MGP, MMP28, MMP9, NCMAP, NOX4, NPFFR2, NRCAM, OGN, PCDHB10, PDIA2, PLA2G2A, PPP2R2B, PRELP, PROK1, PTGFRN, PTHLH, PTX3, RAMP3, RASA4, RASGRF1, RASGRP1, RBP4, SERPINB7, SLCO4A1, SRRM4, SSTR1, ST18, SYNPR, TAFA4, TAGLN, TCF15, TIMD4, TMEM108, TMPRSS3, TNFRSF4, TSPAN2, WNT11

Column: 41598_2021_85777_MOESM1_ESM.docx-0-a_HDL_3
Caption: investigate the differentially expressed mRNAs from the RNAseq of 28 placenta biopsies (Table 1, **Supplementary File**)  Supplementary Information
Genes (90): ACKR1, ACP3, ADAMTSL1, ADGRG2, ADGRL3, AGPAT2, ANK2, APOL4, AQP11, AREG, ART4, ATP8A1, BATF3, CADM3, CAMK4, CCL3L1, CD83, CD8A, CETP, CHRM3, CLDN16, CLEC14A, CNN1, COMP, CRABP1, CTSF, CYP4B1, DES, DNAH8, DNASE1L3, EBF2, ELOVL7, EPOP, EPYC, FAM167B, FCGBP, FGA, FRZB, GATD3, GBP5, GDF6, GEM, GJA3, GPNMB, IGSF10, IL22RA2, INMT, ITGA10, ITGAD, KIF6, LDB3, LEFTY2, METTL27, MGP, MMP28, MMP9, NCMAP, NOX4, NPFFR2, NRCAM, OGN, PCDHB10, PDIA2, PLA2G2A, PPP2R2B, PRELP, PROK1, PTGFRN, PTHLH, PTX3, RAMP3, RASA4, RASGRF1, RASGRP1, RBP4, SERPINB7, SLCO4A1, SRRM4, SSTR1, ST18, SYNPR, TAFA4, TAGLN, TCF15, TIMD4, TMEM108, TMPRSS3, TNFRSF4, TSPAN2, WNT11

Column: 41598_2021_Article_85777.nxml--mRNA
Caption: and used the cut-off to investigate the differentially expressed mRNAs from the RNAseq of **2**  Some of the mRNAs involved in lipid metabolism and inflammation/ECM remodeling from the RNAseq analysis showing downregulated and upregulated mRNAs in placenta of women with the highest HDL-C levelsLipid metabolismAGPAT2PLA2G2ARBP4APOL4CETPAPOEInflammation/ECM remodelingDESMMP9COMPPTX3MGPMMP28CNN1IL22RA2TNFRSF4PRELPFetal HDL proteomeIGHG1IGLC2
Genes (16): AGPAT2, APOE, APOL4, CETP, CNN1, COMP, DES, IL22RA2, MGP, MMP28, MMP9, PLA2G2A, PRELP, PTX3, RBP4, TNFRSF4
